Gene lists read by software from the paper's tables and supplementary files (Rummagene). Names were converted to human gene symbols, whatever the organism studied; row order is not kept.

Genes (73): AKT1 ALK APC AR ARAF ARID1A ATM BRAF BRCA1 BRCA2 CCND1 CCND2 CCNE1 CDH1 CDK12 CDK4 CDK6 CDKN2A CTNNB1 DDR2 EGFR ERBB2 ESR1 EZH2 FBXW7 FGFR1 FGFR2 FGFR3 GATA3 GNA11 GNAQ GNAS HNF1A HRAS IDH1 IDH2 JAK2 JAK3 KIT KRAS MAP2K1 MAP2K2 MAPK1 MAPK3 MET MLH1 MPL MTOR MYC NF1 NFE2L2 NOTCH1 NRAS NTRK1 NTRK3 PDGFRA PIK3CA PTEN PTPN11 RAF1 RB1 RET RHEB RHOA RIT1 ROS1 SMAD4 SMO STK11 TERT TP53 TSC1 VHL
Column: 41591_2024_3244_MOESM2_ESM.xlsx-Suppementary_Table_1-Unnamed_4

Genes (16): AHCYL1 BICC1 CCDC6 EML4 ERC1 FKBP15 KIF5B LMNA NCOA4 NSD2 PPP1CB STRN TACC2 TACC3 TPM3 TRIM24
Column: 41591_2024_3244_MOESM2_ESM.xlsx-Suppementary_Table_1-Unnamed_11

Paper: PMC11750700
